Paper: PMC6125324
Gene lists read by software from the paper's tables and supplementary files (Rummagene). Names were converted to human gene symbols, whatever the organism studied; row order is not kept.

Column: 41598_2018_Article_31564.nxml--Gene_name
Caption: Table **2**  Significantly changed proteins between 2D- and 3D-cultured SW480 cells upon treatment with XAV939Molecular FunctionHPGDDHTKD1GOLGA7BSEC24BCADM4PPME1GSNTAX1BP1UBLCP1S100A6DCHS2GOPCHMGN2NUP50GSK3AGSK3BORC5LDHAGTF2F1RBBP5ALDH1A3CYCSEEA1ANP32B
Genes (24): ALDH1A3, ANP32B, CADM4, CYCS, DCHS2, DHTKD1, EEA1, GOLGA7B, GOPC, GSK3A, GSK3B, GSN, GTF2F1, HMGN2, HPGD, LDHA, NUP50, ORC5, PPME1, RBBP5, S100A6, SEC24B, TAX1BP1, UBLCP1

Column: 41598_2018_31564_MOESM2_ESM.xlsx-Table_S2-Gene_names
Caption: Supplementary Dataset
Genes (131): AACS, AASDHPPT, ACLY, ACO1, ACOT7, ACP1, ACSS2, ADH5, ADSL, AHCY, AK1, ALDH1A3, ANXA3, ANXA5, ANXA6, APEH, APEX1, APRT, ARF4, ARHGEF16, ARIH2, ASNS, ASS1, ATIC, BLVRA, CAPN1, CBR1, CCS, CCT6A, CERT1, CLIC1, CPNE1, CRABP2, CSK, DDX19A, DPYSL2, DYNC1H1, EEF2, EHD4, EIF4A1, ELP3, ENO1, EXOC2, FASN, FDPS, G6PD, GALE, GAPDH, GCA, GDI2, GFUS, GIT1, GLOD4, GOT2, GPI, GSN, GSTP1, HINT1, HSP90AB1, HSPB1, IDH1, LDHA, LDHB, LGALS3, LTA4H, MAP2K1, MAPK3, MDH1, MIF, MTHFD1, MYD88, MYO1E, NAMPT, NANS, NPEPPS, NQO1, NTMT1, NUDT4, OGFR, OLA1, PAFAH1B1, PAFAH1B2, PAFAH1B3, PALD1, PCYT2, PDCD6IP, PEPD, PFKP, PFN1, PGAM1, PGD, PGK1, PGM1, PHGDH, PKM, PMVK, PNP, PPIA, PPP1R7, PREP, PRPS1, PRPSAP2, PSMF1, PTPA, PTPN6, PYGB, RBP1, RIC8A, RPL14, RPS6KA4, SAE1, SAR1A, SERPINB1, SERPINB6, SMS, SNX9, SYK, TALDO1, TKFC, TPI1, TRIP13, TUBA1C, TUBA4A, TUBB, TUBB2A, TUBB2B, TUBB3, TUBB6, TUBB8, UBA1, USP5

Column: 41598_2018_31564_MOESM2_ESM.xlsx-Table_S3-Gene_names
Caption: Supplementary Dataset
Genes (235): AIF1L, ALYREF, APBB2, ARFRP1, ARGLU1, ATP1B1, ATP5F1D, ATP5IF1, ATP5PF, BAP1, BCAM, BCLAF1, BLOC1S2, BOD1L1, BRK1, BRPF1, BTBD16, BUD13, C19orf47, C1orf122, CADM4, CALU, CBX1, CBX3, CBX5, CCDC110, CCDC12, CCDC86, CD46, CD82, CDC42EP4, CDV3, CEP250, CEP43, CHAF1A, CHD3, CHLSN, CHTOP, CLTB, CMC2, CMTM6, CNOT2, CNPY2, CNPY4, COA4, COA6, COQ7, COX17, COX6B1, CYCS, DBI, DBN1, DDX27, DEPDC7, DIABLO, DNAJB4, DPY30, DUT, EIF4B, ENSA, ERH, ESCO1, FABP5, FUS, GALNS, GAS6, GATAD2B, GFPT2, GNPTG, GSTCD, H1-2, H1-5, HMCN2, HMGN1, HMGN2, HMGN3, HMGXB4, HNRNPA0, HNRNPA2B1, HNRNPA3, HNRNPAB, HNRNPC, HNRNPD, HNRNPK, HYPK, IFT25, JADE3, JPT1, KGD4, KHDRBS1, LAMC1, LAMTOR3, LGMN, LIN7C, LMNA, LMNB1, LMNB2, LRPAP1, LRRC57, LRRFIP2, LSM14A, LSM7, LUC7L, LYAR, MAGI1, MANF, MAX, MBD2, MCAM, MED6, MFAP1, MPDU1, MRPL54, MTFMT, NACA, NDUFA8, NDUFAB1, NENF, NFU1, NGFR, NHERF2, NOLC1, NOP16, NPC2, NPM1, NUCLEOLIN, NUFIP1, NUP43, PAWR, PCBD2, PDCD5, PFDN1, PIBF1, PLEKHG3, PMS1, PNN, PPIE, PPP1CC, PPP1R14B, PPP1R16A, PQBP1, PRCC, PRKCSH, PRPF40A, PSAP, PSIP1, PSPC1, PTMA, PTMS, RAB3B, RAMAC, RANBP10, RBM8A, RBMX, RCN2, RDX, REEP3, RPL23A, RPLP2, RRP15, RSRC1, SAFB2, SARNP, SCO2, SDF2L1, SELENOH, SENP1, SEPTIN1, SETD2, SF3A3, SF3B4, SF3B5, SFPQ, SHROOM3, SIPA1L3, SLC1A4, SLC1A5, SLC29A1, SLC30A1, SLC38A1, SLC39A10, SLC39A7, SLC3A2, SLC4A7, SLC67A1, SLC7A5, SNRPB2, SNRPC, SNRPD2, SNRPD3, SNRPE, SNRPF, SNTB1, SP1, SPECC1, SPTAN1, SRP14, SRRM1, SRSF1, SRSF10, SRSF2, SRSF3, SRSF7, SRSF9, ST6GALNAC1, STMN1, STX3, SUB1, SUMO1, TAF15, TAF6L, TGOLN2, THRAP3, TIMM13, TIMM8B, TMEM245, TMSB4X, TRA2B, TXNDC5, UHRF1, UQCRB, USF2, WAC, XTBD1, YBX1, YBX3, ZBBX, ZBTB8A, ZC3H18, ZFP91, ZMYM4, ZNF185, ZNF189, ZNF207, ZNF579
